Paper: PMC12562608
Gene lists read by software from the paper's tables and supplementary files (Rummagene). Names were converted to human gene symbols, whatever the organism studied; row order is not kept.

Column: ijms-26-09893.nxml-Table_2-Mutations
Genes (13): CEBPA DNMT3A FLT3 IDH1 IDH2 KIT KRAS NPM1 NRAS RUNX1 TET2 TP53 WT1
